Gene lists read by software from the paper's tables and supplementary files (Rummagene). Names were converted to human gene symbols, whatever the organism studied; row order is not kept.

Genes (101): ABCD1, ACSS1, ADH1B, ADH1C, ADH4, ADH7, AGL, AGRN, ALDH3A1, ALDH3B2, ALDOA, ALDOC, ANG, ANGPTL4, ANKZF1, ARTN, ATP6V1A, ATP7A, B3GNT3, B4GALT2, BIK, CAPN5, CASP6, CDK1, CENPA, CHST1, CHST2, CITED2, CLDN3, CLN6, COG2, COL5A1, COX4I1, COX4I2, COX6B2, COX7A1, COX7A2, COX7B, COXFA4, CTH, CXCR4, CYB5A, DCN, DDIT4, DEPDC1, DPYSL4, DSC2, EGFR, EGLN3, ELF3, ENO1, ENO2, FBP1, FKBP4, GALE, GCK, GLRX, GNE, GPC1, GPC3, GPR87, GYS1, GZMB, HMMR, HOMER1, HS6ST2, HSPA5, IDH1, IER3, IGFBP3, IRS2, ISG20, KDELR3, KIF20A, LDHC, ME1, MLXIPL, MXI1, NDUFA1, NDUFA11, NDUFA3, NDUFV2, NUP153, NUP155, NUP205, NUP210, NUP43, PCK1, PFKFB3, PFKFB4, PFKP, PGAM2, PPIF, SLC25A23, SLC25A33, SNCA, UCP1, UCP2, UQCRB, UQCRH, UQCRHL
Column: ADVS-12-e03690-s004.xlsx-Supplementary_Table_2-Supplementary_Table_2_Differential_expression_of_metabolic_genes

Genes (24): AAAS, ABCB6, ABCB7, ABCD1, ACLY, ACO2, ACSS1, ACTN3, AFG1L, ALDOA, ATP12A, ATP5F1A, ATP5F1B, ATPSCKMT, COQ9, CYC1, DLAT, EMB, GAPDH, HK1, PFKFB1, SDHA, SLC16A1, SLC25A4
Column: ADVS-12-e03690-s003.xlsx-Supplementary_Table_3-Unnamed_2

Genes (26): ACAA1, ACO1, ACSS2, ACTN3, ADORA2B, ADPGK, ALDOB, ATP4A, ATP5F1B, ATP5F1C, CIBAR1, COX15, CS, CYCS, DLD, DNAJC15, ENO1, GPAT3, GPD2, GPI, KHK, PFKFB2, SDHAF2, SLC16A1, SLC16A3, SLC25A5
Column: ADVS-12-e03690-s003.xlsx-Supplementary_Table_3-Unnamed_3

Genes (26): ACAA2, ACO2, ADH1A, AFG1L, AGL, ALDOA, ALDOC, ATP4B, ATP5F1C, ATP5F1D, COX4I1, COX6B2, DNAJC15, FH, GAPDH, GPD1, HK1, LCT, MT-CYB, NDUFA1, PDHA1, PFKFB3, SDHB, SLC16A3, SLC16A7, UCP1
Column: ADVS-12-e03690-s003.xlsx-Supplementary_Table_3-Unnamed_4

Genes (26): ACADM, ADH1B, AGRN, AK4, ALDOB, ATP5F1A, ATP5F1D, ATP5F1E, COX4I2, CS, FBP1, GPI, HIF1A, IDH2, ISCU, LYN, MLXIPL, MPI, PDHA2, PFKFB4, SDHA, SDHC, SLC16A7, SLC16A8, UCP2, UQCC3
Column: ADVS-12-e03690-s003.xlsx-Supplementary_Table_3-Unnamed_5

Genes (25): ACADSB, ADH1C, AK3, ALDOC, ANTKMT, ATP5F1B, ATP5F1E, ATP5MC1, COX5A, DLAT, FBP2, HK1, LDHA, MDH1, OPA1, PDE12, PDHB, PGM1, PPP2CA, SDHB, SDHD, SLC16A8, SLC5A12, UCP3, UQCR10
Column: ADVS-12-e03690-s003.xlsx-Supplementary_Table_3-Unnamed_6

Genes (23): ACADVL, ADH4, AK4, ATP5F1A, ATP5F1C, ATP5MC2, BPGM, COX5B, DLD, IFNG, LDHA, MT-ND1, OGDH, PDHX, PPARG, PPIF, PPP2CB, PTPN1, PYGL, SDHC, SLC5A12, SLC5A8, UQCR11
Column: ADVS-12-e03690-s003.xlsx-Supplementary_Table_3-Unnamed_7

Genes (22): ACAT1, ADH5, AKR1A1, ATP5F1B, ATP5F1D, ATP5MC1, ATP5MC3, COX6A1, DLST, ENO1, MT-ND2, PFKL, PFKM, PPP2R1A, PYGM, RHOA, SDHA, SDHD, SLC2A1, SLC5A8, SLC8B1, UQCRB
Column: ADVS-12-e03690-s003.xlsx-Supplementary_Table_3-Unnamed_8

Genes (20): ACO2, ADH6, ALDH7A1, ATP5F1C, ATP5F1E, ATP5MC2, ATP5ME, COX6A2, ENO2, FH, MT-ND3, PFKM, PGAM2, PPP2R1B, SLC25A4, SNCA, SUCLA2, TMEM70, TPI1, UQCRC1
Column: ADVS-12-e03690-s003.xlsx-Supplementary_Table_3-Unnamed_9

Genes (18): ADH7, AFG3L2, ALDH9A1, ATP5F1D, ATP5MC1, ATP5MC3, ATP5MF, COX6B1, ENO3, IDH1, MT-ND4, PFKP, PGK1, PPP2R5D, SLC25A6, TNF, TREH, UQCRC2
Column: ADVS-12-e03690-s003.xlsx-Supplementary_Table_3-Unnamed_10

Genes (15): AIFM1, AKR1A1, ALDOA, ATP5F1E, ATP5ME, ATP5MG, COX6C, GAPDH, IDH2, MT-ND4L, PKM, PRKACA, TIGAR, UQCRC1, UQCRFS1
Column: ADVS-12-e03690-s003.xlsx-Supplementary_Table_3-Unnamed_11

Genes (12): ALAS1, ALDH1A3, ALDOB, ATP5MC2, ATP5MF, ATP5PB, COX7A1, GAPDHS, IDH3A, MT-ND5, PRKACB, SLC2A1
Column: ADVS-12-e03690-s003.xlsx-Supplementary_Table_3-Unnamed_12

Genes (14): ALDH1B1, ALDH6A1, ALG1, ATP5MC3, ATP5ME, ATP5MG, ATP5PD, COX7A2, GCK, IDH3B, MT-ND6, PRKACG, TPI1, UQCRH
Column: ADVS-12-e03690-s003.xlsx-Supplementary_Table_3-Unnamed_13

Genes (12): ALDH2, ANG, ATP1B1, ATP5ME, ATP5MF, ATP5MGL, ATP5PF, COX7A2L, GCKR, IDH3G, NDUFA1, UQCRHL
Column: ADVS-12-e03690-s003.xlsx-Supplementary_Table_3-Unnamed_14

Genes (11): ALDH3A1, ANGPTL4, ATP5F1A, ATP5MF, ATP5MG, ATP5MJ, ATP5PO, GNPDA1, MDH1, NDUFA10, UQCRQ
Column: ADVS-12-e03690-s003.xlsx-Supplementary_Table_3-Unnamed_15

Genes (12): ALDH3A2, ANKZF1, ATP5F1B, ATP5MG, ATP5MK, ATP5PB, ATP6AP1, BCL2L1, COX7B, GNPDA2, MDH2, NDUFA2
Column: ADVS-12-e03690-s003.xlsx-Supplementary_Table_3-Unnamed_16

Genes (11): ALDH3B1, ARPP19, ATP5F1C, ATP5PB, ATP5PD, ATP6AP2, BCS1L, COX7C, GPI, NDUFA3, OGDH
Column: ADVS-12-e03690-s003.xlsx-Supplementary_Table_3-Unnamed_17

Genes (11): ALDH3B2, ARTN, ATP5F1D, ATP5PD, ATP5PF, BEX3, COX8A, COXFA4, DMAC2L, HK1, OGDHL
Column: ADVS-12-e03690-s003.xlsx-Supplementary_Table_3-Unnamed_18

Genes (11): ALDH7A1, ATP5F1E, ATP5PF, ATP5PO, AURKA, CBARP, COX8C, GZMB, HK2, NDUFA5, PC
Column: ADVS-12-e03690-s003.xlsx-Supplementary_Table_3-Unnamed_19

Genes (11): ALDH9A1, ATP5MC1, ATP5PO, ATP7A, B3GALT6, CNOT7, CYCS, HK3, MT-ATP6, NDUFA6, PCK1
Column: ADVS-12-e03690-s003.xlsx-Supplementary_Table_3-Unnamed_20

Genes (12): ALDOA, ATP5MC2, ATP6AP1, ATPSCKMT, B3GAT1, COX10, DMAC2L, MT-CO1, MT-ND1, NDC1, NDUFA7, PCK2
Column: ADVS-12-e03690-s003.xlsx-Supplementary_Table_3-Unnamed_21

Genes (12): ALDOB, ATP5MC3, ATP6V0A1, B3GAT3, BID, COX11, MT-ATP6, MT-CO2, MT-ND2, NDUFA8, NUP107, PDHA1
Column: ADVS-12-e03690-s003.xlsx-Supplementary_Table_3-Unnamed_22

Genes (12): ALDOC, ATP5ME, ATP6V0A2, B3GNT3, C2orf69, COX15, MT-ATP8, MT-CO3, MT-ND3, NDUFA9, NUP133, PDHA2
Column: ADVS-12-e03690-s003.xlsx-Supplementary_Table_3-Unnamed_23

Genes (10): ATP5MF, ATP6V0A4, B4GALT1, BPGM, CCNB1, COX4I1, MT-ND4, NDUFAB1, NUP153, PDHB
Column: ADVS-12-e03690-s003.xlsx-Supplementary_Table_3-Unnamed_24

Genes (11): ATP5MG, ATP6V0B, B4GALT2, CDK1, COX5A, COXFA4, DLAT, MT-ND4L, NDUFAF1, NUP155, SDHA
Column: ADVS-12-e03690-s003.xlsx-Supplementary_Table_3-Unnamed_25

Genes (10): ATP5PB, ATP6V0C, B4GALT4, CHCHD10, COX5B, DLD, MT-ND5, NDUFB1, NUP160, SDHB
Column: ADVS-12-e03690-s003.xlsx-Supplementary_Table_3-Unnamed_26

Genes (10): ATP5PD, ATP6V0D1, B4GALT7, CHCHD2, COX6A1, ENO1, MT-ND6, NDUFB10, NUP188, SDHC
Column: ADVS-12-e03690-s003.xlsx-Supplementary_Table_3-Unnamed_27

Genes (10): ATP5PF, ATP6V0D2, BIK, COA6, COX6A2, ENO2, NDUFA10, NDUFB2, NUP205, SDHD
Column: ADVS-12-e03690-s003.xlsx-Supplementary_Table_3-Unnamed_28

Genes (10): ATP5PO, ATP6V0E1, BPNT1, COQ9, COX6B1, ENO3, NDUFA11, NDUFB3, NUP210, SUCLA2
Column: ADVS-12-e03690-s003.xlsx-Supplementary_Table_3-Unnamed_29

Genes (10): ATP6AP1, ATP6V0E2, CACNA1H, COX15, COX6C, FBP1, NDUFA2, NDUFB4, NUP214, SUCLG1
Column: ADVS-12-e03690-s003.xlsx-Supplementary_Table_3-Unnamed_30

Genes (10): ATP6V0B, ATP6V1A, CAPN5, COX4I1, COX7A1, FBP2, NDUFA3, NDUFB5, NUP35, SUCLG2
Column: ADVS-12-e03690-s003.xlsx-Supplementary_Table_3-Unnamed_31

Genes (9): ATP6V0C, ATP6V1B1, CASP6, COX4I2, COX7A2, COXFA4, G6PC1, NDUFB6, NUP37
Column: ADVS-12-e03690-s003.xlsx-Supplementary_Table_3-Unnamed_32

Genes (9): ATP6V0E1, ATP6V1B2, CD44, COX5A, COX7A2L, COXFA4L2, G6PC2, NDUFB7, NUP42
Column: ADVS-12-e03690-s003.xlsx-Supplementary_Table_3-Unnamed_33

Genes (8): ATP6V1C1, CDK1, COX5B, COX7B, GALM, NDUFA5, NDUFB8, NUP43
Column: ADVS-12-e03690-s003.xlsx-Supplementary_Table_3-Unnamed_34

Genes (9): ATP6V1C2, ATP6V1D, CENPA, COX6A1, COX7C, GAPDH, NDUFA6, NDUFB9, NUP50
Column: ADVS-12-e03690-s003.xlsx-Supplementary_Table_3-Unnamed_35

Genes (9): ATP6V1D, ATP6V1E1, CHPF, COX6A2, COX8A, GCK, NDUFA7, NDUFC1, NUP54
Column: ADVS-12-e03690-s003.xlsx-Supplementary_Table_3-Unnamed_36

Genes (9): ATP6V1E1, ATP6V1F, CHPF2, COX6B1, CYB5A, GPI, NDUFA8, NDUFC2, NUP58
Column: ADVS-12-e03690-s003.xlsx-Supplementary_Table_3-Unnamed_37

Genes (9): ATP6V1E2, ATP6V1G1, CHST1, COX6B2, CYC1, HK1, NDUFA9, NDUFC2-KCTD14, NUP62
Column: ADVS-12-e03690-s003.xlsx-Supplementary_Table_3-Unnamed_38

Genes (9): ATP6V1F, ATP6V1H, CHST12, COX6C, CYCS, HK2, NDUFAB1, NDUFS1, NUP85
Column: ADVS-12-e03690-s003.xlsx-Supplementary_Table_3-Unnamed_39

Genes (9): ATP6V1G1, BAX, CHST2, COX7A1, GATB, HK3, NDUFB1, NDUFS2, NUP88
Column: ADVS-12-e03690-s003.xlsx-Supplementary_Table_3-Unnamed_40

Genes (9): ATP6V1G2, BCKDHA, CHST4, COX7A2, LDHA, MBD3, NDUFB10, NDUFS3, NUP93
Column: ADVS-12-e03690-s003.xlsx-Supplementary_Table_3-Unnamed_41

Genes (9): ATP6V1G3, BDH2, CHST6, COX7A2L, LDHAL6A, NDUFA1, NDUFB2, NDUFS4, NUP98
Column: ADVS-12-e03690-s003.xlsx-Supplementary_Table_3-Unnamed_42

Genes (8): ATP6V1H, CASP7, CITED2, LDHAL6B, NDUFA10, NDUFB4, NDUFS5, PFKFB1
Column: ADVS-12-e03690-s003.xlsx-Supplementary_Table_3-Unnamed_43

Genes (8): CLDN3, COX10, COX7B, LDHB, NDUFA13, NDUFB5, NDUFS6, PFKFB2
Column: ADVS-12-e03690-s003.xlsx-Supplementary_Table_3-Unnamed_44

Genes (8): CLDN9, COX11, COX7B2, LDHC, NDUFA2, NDUFB6, NDUFS7, PFKFB3
Column: ADVS-12-e03690-s003.xlsx-Supplementary_Table_3-Unnamed_45

Genes (8): CLN6, COX15, COX7C, NDUFA3, NDUFB7, NDUFS8, PCK1, PFKFB4
Column: ADVS-12-e03690-s003.xlsx-Supplementary_Table_3-Unnamed_46

Genes (8): COG2, COX17, COX8A, COXFA4, NDUFB8, NDUFV1, PCK2, PFKL
Column: ADVS-12-e03690-s003.xlsx-Supplementary_Table_3-Unnamed_47

Genes (8): COL5A1, COX4I1, COX8C, COXFA4L2, NDUFB9, NDUFV2, PDHA1, PFKM
Column: ADVS-12-e03690-s003.xlsx-Supplementary_Table_3-Unnamed_48

Genes (9): COPB2, COX4I2, COX5A, CYC1, NDUFA5, NDUFC1, NDUFV3, PDHA2, PFKP
Column: ADVS-12-e03690-s003.xlsx-Supplementary_Table_3-Unnamed_49

Genes (9): COX5A, COX5B, CTH, CYCS, NDUFA6, NDUFC2, PARK7, PDHB, PGAM1
Column: ADVS-12-e03690-s003.xlsx-Supplementary_Table_3-Unnamed_50

Genes (9): COX5B, COX6A1, CXCR4, DGUOK, NDUFA7, NDUFS1, PFKL, PGAM2, PINK1
Column: ADVS-12-e03690-s003.xlsx-Supplementary_Table_3-Unnamed_51

Genes (9): COX6A1, COX6B1, CYB5A, DLD, NDUFA8, NDUFS2, PFKM, PGK1, SNCA
Column: ADVS-12-e03690-s003.xlsx-Supplementary_Table_3-Unnamed_52

Genes (8): COX6A2, COX6C, DCN, DNAJC15, NDUFA9, NDUFS3, PFKP, PGK2
Column: ADVS-12-e03690-s003.xlsx-Supplementary_Table_3-Unnamed_53

Genes (8): COX6B1, COX7A2, DDIT4, DNAJC30, NDUFAB1, NDUFS4, PGAM1, PGM2L1
Column: ADVS-12-e03690-s003.xlsx-Supplementary_Table_3-Unnamed_54

Genes (8): COX6B2, COX7A2L, DEPDC1, FXN, NDUFB1, NDUFS5, PGAM2, PGP
Column: ADVS-12-e03690-s003.xlsx-Supplementary_Table_3-Unnamed_55

Genes (8): COX6C, COX7B, DLD, GHITM, NDUFB2, NDUFS6, PGAM4, PKLR
Column: ADVS-12-e03690-s003.xlsx-Supplementary_Table_3-Unnamed_56

Genes (7): COX7C, DPYSL4, ISCU, NDUFB3, NDUFS7, PGK1, PKM
Column: ADVS-12-e03690-s003.xlsx-Supplementary_Table_3-Unnamed_57

Genes (7): COX7A1, COX8A, DSC2, NDUFB4, NDUFS8, PGK2, POM121
Column: ADVS-12-e03690-s003.xlsx-Supplementary_Table_3-Unnamed_58

Genes (8): COX7A2, CPT1A, ECD, MLXIPL, NDUFB5, NDUFV1, PGM1, POM121C
Column: ADVS-12-e03690-s003.xlsx-Supplementary_Table_3-Unnamed_59

Genes (8): COX7A2L, CS, EFNA3, MSH2, NDUFB6, NDUFV2, PGM2, PPP2CA
Column: ADVS-12-e03690-s003.xlsx-Supplementary_Table_3-Unnamed_60

Genes (8): COX7B, CYB5A, EGFR, MT-ATP6, NDUFB7, NDUFV3, PKLR, PPP2CB
Column: ADVS-12-e03690-s003.xlsx-Supplementary_Table_3-Unnamed_61

Genes (7): COX7B2, CYB5R3, EGLN3, MT-ATP8, NDUFB8, PKM, PPP2R1A
Column: ADVS-12-e03690-s003.xlsx-Supplementary_Table_3-Unnamed_62

Genes (7): COX7C, CYC1, ELF3, MT-CO1, NDUFC1, PPP2R1B, TPI1
Column: ADVS-12-e03690-s003.xlsx-Supplementary_Table_3-Unnamed_63

Genes (6): COX8A, CYCS, ENO1, MT-CO2, NDUFC2, PPP2R5D
Column: ADVS-12-e03690-s003.xlsx-Supplementary_Table_3-Unnamed_64

Genes (6): COX8C, DECR1, ENO2, MT-CO3, NDUFS1, PRKACA
Column: ADVS-12-e03690-s003.xlsx-Supplementary_Table_3-Unnamed_65

Genes (6): CYC1, DLAT, ERO1A, MT-CYB, NDUFS2, PRKACB
Column: ADVS-12-e03690-s003.xlsx-Supplementary_Table_3-Unnamed_66

Genes (6): DLD, EXT1, LHPP, MT-ND1, NDUFS3, PRKACG
Column: ADVS-12-e03690-s003.xlsx-Supplementary_Table_3-Unnamed_67

Genes (6): DLST, EXT2, MT-ATP6, MT-ND2, NDUFS4, RAE1
Column: ADVS-12-e03690-s003.xlsx-Supplementary_Table_3-Unnamed_68

Genes (6): ECH1, FAM162A, MT-ATP8, MT-ND3, NDUFS5, RANBP2
Column: ADVS-12-e03690-s003.xlsx-Supplementary_Table_3-Unnamed_69

Genes (6): ECHS1, FBP2, MT-CO1, MT-ND4, NDUFS6, SEC13
Column: ADVS-12-e03690-s003.xlsx-Supplementary_Table_3-Unnamed_70

Genes (6): ECI1, FKBP4, MT-CO2, MT-ND4L, NDUFS7, SEH1L
Column: ADVS-12-e03690-s003.xlsx-Supplementary_Table_3-Unnamed_71

Genes (6): ETFA, FUT8, MT-CO3, MT-ND5, NDUFS8, TPI1
Column: ADVS-12-e03690-s003.xlsx-Supplementary_Table_3-Unnamed_72

Genes (6): ETFB, G6PD, MT-CYB, MT-ND6, SDHA, TPR
Column: ADVS-12-e03690-s003.xlsx-Supplementary_Table_3-Unnamed_73

Genes (5): FDX1, GALE, MT-ND2, NDUFA1, SDHC
Column: ADVS-12-e03690-s003.xlsx-Supplementary_Table_3-Unnamed_75

Genes (5): FH, GALK1, MT-ND3, NDUFA10, SDHD
Column: ADVS-12-e03690-s003.xlsx-Supplementary_Table_3-Unnamed_76

Genes (5): FXN, GALK2, MT-ND4, NDUFA11, SURF1
Column: ADVS-12-e03690-s003.xlsx-Supplementary_Table_3-Unnamed_77

Genes (5): GAPDHS, GLUD1, MT-ND4L, NDUFA12, SURF2
Column: ADVS-12-e03690-s003.xlsx-Supplementary_Table_3-Unnamed_78

Genes (5): GCLC, GOT2, MT-ND5, NDUFA13, TBCB
Column: ADVS-12-e03690-s003.xlsx-Supplementary_Table_3-Unnamed_79

Genes (5): GFPT1, GPI, MT-ND6, NDUFA2, TMCO6
Column: ADVS-12-e03690-s003.xlsx-Supplementary_Table_3-Unnamed_80

Genes (5): GFUS, GPX4, NDUFA1, NDUFA3, UQCR10
Column: ADVS-12-e03690-s003.xlsx-Supplementary_Table_3-Unnamed_81

Genes (5): COXFA4, GLCE, GRPEL1, NDUFA10, UQCR11
Column: ADVS-12-e03690-s003.xlsx-Supplementary_Table_3-Unnamed_82

Genes (5): GLRX, HADHA, NDUFA11, NDUFA5, UQCRB
Column: ADVS-12-e03690-s003.xlsx-Supplementary_Table_3-Unnamed_83

Genes (5): GMPPA, HADHB, NDUFA2, NDUFA6, UQCRC1
Column: ADVS-12-e03690-s003.xlsx-Supplementary_Table_3-Unnamed_84

Genes (5): GMPPB, HCCS, NDUFA3, NDUFA7, UQCRC2
Column: ADVS-12-e03690-s003.xlsx-Supplementary_Table_3-Unnamed_85

Genes (5): COXFA4, GNE, HSD17B10, NDUFA8, UQCRFS1
Column: ADVS-12-e03690-s003.xlsx-Supplementary_Table_3-Unnamed_86

Genes (5): COXFA4L2, GNPDA1, HSPA9, NDUFA9, UQCRH
Column: ADVS-12-e03690-s003.xlsx-Supplementary_Table_3-Unnamed_87

Genes (5): GOT1, HTRA2, NDUFA5, NDUFAB1, UQCRQ
Column: ADVS-12-e03690-s003.xlsx-Supplementary_Table_3-Unnamed_88

Paper: PMC12442686
